Paper: PMC7214179
Source: Rummagene, which extracts columns of genes from supplementary tables. Genes are given as human symbols even where the study used another organism, and not in the table's order.

Column: JCMM-24-5797.nxml--Characteristics
Caption: we conducted univariate and multivariate Cox regression analyses; the results are summarized in Table **1**  The univariate and multivariate analysis of RFS to KLFs and clinical‐pathological data from TCGA‐PRAD cohortHRAgeGleason scorePathological T stagePathological N stageKLF2KLF3KLF4KLF5KLF6KLF7KLF8KLF9KLF10KLF11KLF12KLF13KLF15KLF16
Genes (15): KLF10, KLF12, KLF5, KLF9, KLF4, KLF2, KLF3, KLF15, HR, KLF16, KLF13, KLF11, KLF6, KLF7, KLF8
